Gene lists read by software from the paper's tables and supplementary files (Rummagene). Names were converted to human gene symbols, whatever the organism studied; row order is not kept.

Genes (15): SMAD9, ATP13A3, ABCC8, ENG, NOTCH3, GDF2, SOX17, TBX4, BMPR1B, ACVRL1, CAV1, KCNK3, EIF2AK4, BMP10, BMPR2
Column: main.nxml--Gene_protein_symbol
Caption: validated, indicating a limited role for this gene in paediatric PAH 7, 8, 9• (**Table 2**)  Summary of main clinical findings associated with genetic variants in paediatric PAHABCC8 (SUR1)ACVRL1 (ALK1)ATP13A3BMP10BMPR1BBMPR2CAV1EIF2AK4 (GCN2)ENGGDF2 (BMP9)KCNK3 (TASK1)NOTCH3SMAD9 (SMAD8)SOX17TBX4

Paper: PMC9763127
